Gene lists read by software from the paper's tables and supplementary files (Rummagene). Names were converted to human gene symbols, whatever the organism studied; row order is not kept.

Genes (41): APC ATM ATR BARD1 BLM BRCA1 BRCA2 BRIP1 BUB1B CDH1 CDKN2A CHEK2 EPCAM ERCC4 ERCC6 FANCA FANCC FANCF FANCM FH MEN1 MITF MLH1 MRE11 MSH2 MSH6 MUTYH NBN NF1 PALB2 PMS2 POLD1 PTEN RAD50 RAD51C RAD51D RECQL4 SDHA STK11 TP53 VHL
Column: NIHMS1741202-supplement-1741202_Sup_tab.docx-1-Gene
Caption: criteria reported only absence of PVs and were also included for prevalence calculations. See **Supplementary Table 1**

Genes (6): ATM BRCA1 BRCA2 CDKN2A CHEK2 NBN
Column: NIHMS1741202-supplement-1741202_Sup_tab.docx-2-Gene
Caption: criteria reported only absence of PVs and were also included for prevalence calculations. See **Supplementary Table 1**

Paper: PMC8475496
